Gene lists read by software from the paper's tables and supplementary files (Rummagene). Names were converted to human gene symbols, whatever the organism studied; row order is not kept.

Genes (12): AGPAT3, DNAJB2, FABP3, IGFBP1, NAT1, NCAPG, PLK3, PPP1CA, PTK2B, SMAD6, TAP2, TIGAR
Column: 13104_2016_2345_MOESM1_ESM.docx-0-Supplementary_Table_1

Genes (425): ACTR1B, ACTR2, ADAM32, ADAMTS5, ADAMTS7, ADAMTS8, ADGRD1, ADGRF3, ADORA2A, ADRA1B, AGPAT3, AGPS, AKR1E2, ALPI, AMBN, AMMECR1L, ANGPT2, ANKRD16, ANKRD33B, ANO2, APLN, ARID3B, ARL16, ARMCX5, ARMH3, ARSJ, ATL3, ATP13A2, ATP1B4, ATP6V1B2, B3GNT8, BCL2L15, BLZF1, BRD10, BRMS1L, BTBD7, C17orf75, C9orf152, CAMK2B, CAMK4, CATSPER2, CAVIN1, CCT5, CCT8L2, CD27, CD72, CDC50B, CDH26, CDH3, CDKL3, CDRT4, CENPK, CER1, CERS4, CFAP184, CGRRF1, CHCHD6, CHST7, CKB, CLDN25, CLDN4, CLEC1B, CLEC5A, CLEC9A, CMAS, CNGA1, CNN1, CNR1, COL4A2, COL9A2, CORO2B, COX15, CPQ, CRNN, CRPPA, CRYBG2, CSAD, CTNNA1, CUTC, CX3CL1, CYB561D2, CYP1B1, DAB2, DENND1A, DEPDC5, DHRS9, DIP2C, DMRTC2, DNAJB2, DNAJC16, DNAJC22, DNAJC5, DNASE1L2, DNHD1, DPH6, DRAP1, DSC3, DTNB, DUS2, DZIP3, EDN2, EFCAB7, EGR1, EI24, ENO3, EPHA8, EPRS1, ERG28, ERICH4, ETV1, F2RL1, FAAP24, FABP3, FAM234B, FAM8A1, FANCF, FASTKD2, FBXO15, FGF23, FIGN, FKBP14, FLT3LG, FNIP1, FOXH1, FREM1, FRMD1, GABRB3, GALNT14, GCNT3, GDAP1, GET1, GIMAP1-GIMAP5, GIMAP4, GLCCI1, GLI2, GNG4, GNG8, GPBAR1, GPR151, GPSM1, GPX6, GREB1L, GSKIP, GTPBP8, H1-7, H3-4, H4C11, H4C14, HCN2, HEXB, HLA-DMA, HMGB1, HRH4, IBSP, IFNL1, IGFBP1, IHO1, INSYN1, IZUMO3, JAG1, JHY, KARS1, KBTBD2, KCTD17, KCTD8, KDELR2, KDM5B, KIAA0408, KIF9, KLHDC8A, KLHDC9, KRAS, L3HYPDH, LAG3, LAMA5, LBX2, LGI2, LHFPL5, LIG4, LKAAEAR1, LPO, LRRC10, LRRC17, LRRC46, LRRC49, LRTM1, LYSMD4, MACC1, MACROH2A2, MAGOHB, MAPK8IP1, MBIP, MCUR1, ME3, MELK, MEX3D, MIA2, MIA3, MIGA2, MLEC, MLH1, MNS1, MORC4, MOSPD1, MRGPRD, MRPL35, MRPS14, MSH5, MTA3, MTERF2, MTMR2, MUC13, MYRIP, N4BP3, NAGPA, NANOS1, NAT1, NCAPG, NCKIPSD, NDE1, NDUFAF4, NEGR1, NEURL3, NGRN, NICN1, NIM1K, NKAP, NOSTRIN, NPTX2, NR2C1, NUP155, NWD1, OR10X1, OR2B2, OR2C3, OR2F1, OR2M2, OR2T12, OR2T27, OR4X2, OR52N2, OR56B4, OR5D14, OR6F1, OR7A5, OR7C2, P2RX3, PAAF1, PACRGL, PALMD, PARP11, PAX3, PAX7, PCP4, PCSK4, PDILT, PDRG1, PDZD4, PFN2, PHKA1, PIGH, PIGT, PIGV, PKP1, PLCG1, PLEKHO2, PLK3, PNLIPRP3, PPP1CA, PPP1R3D, PPP1R42, PREX2, PRMT6, PROCA1, PROKR1, PROX1, PSKH1, PSMA5, PSMC5, PSMD5, PSMF1, PSPH, PSTK, PTK2B, PUS1, RAB20, RABGGTB, RALYL, RANBP1, RASGRP2, RASSF6, RECQL4, REEP4, RHPN2, RLBP1, RLIG1, RMI1, RNF113A, RNF175, RNF186, RPL36A, RPUSD4, RSPH6A, RTN4RL2, RXFP2, SAT1, SCARF1, SCGB2A2, SCN9A, SCPEP1, SEC61B, SEMA4F, SEPSECS, SEPTIN1, SERINC3, SFT2D2, SFXN1, SH3BP4, SIDT1, SKA2, SKP1, SLC13A4, SLC22A14, SLC25A11, SLC25A28, SLC25A44, SLC26A4, SLC2A10, SLC2A11, SLC35D2, SLC35E3, SLC35H1, SLC38A7, SLC41A2, SLC43A3, SLC44A3, SLC5A7, SLC66A3, SLC68A1, SLC6A7, SLC7A8, SMAD6, SMIM20, SMURF1, SNRNP40, SOWAHB, SOX4, SPDEF, SPECC1, SPHK1, SPRY3, SPTSSB, SRP72, SSBP4, SSU72, ST6GALNAC1, STAT5A, STRIP2, STUM, STXBP5L, STXBP6, SVEP1, SWI5, TAF9B, TAP2, TAS2R7, TBC1D19, TBL3, TCEANC, TCEANC2, TEKT3, TEX11, TEX19, TEX28, TEX47, TGIF1, TIGAR, TLE4, TM9SF2, TMC7, TMEM168, TMEM192, TMEM80, TMEM82, TMPRSS4, TMPRSS6, TMUB1, TPRKB, TRAPPC10, TRHDE, TRIM5, TRMT44, TRMU, TSPO, TTC13, TTC21A, TTC34, TTLL9, TUBB4B, TUBD1, TXNDC15, UCHL1, USH1C, USP14, USP26, USP40, USP44, VKORC1L1, VN1R4, VPS18, YBX3, ZBTB9, ZC3H12A, ZDHHC14, ZFHX2, ZFP30, ZIC1, ZMYND8, ZNF175, ZNF184, ZNF26, ZNF319, ZNF511, ZNF628, ZNF99
Column: 13104_2016_2345_MOESM2_ESM.xlsx-Sheet1-Supplementary_Table_2_Differentially_expressed_genes_in_steer_liver_LSMEANS_by_phenotypic_quadrant_nominal_p-values_and_FDR_p-values_are_presented

Paper: PMC5217266
